Source: Rummagene, which extracts columns of genes from supplementary tables. Genes are given as human symbols even where the study used another organism, and not in the table's order.

Genes (28): AMH, CALML5, CCNA1, CLDN6, CLDN9, CLIC3, COL2A1, DHRS2, FOXC1, FSCN1, GAL, GJB3, HR, HSD11B2, ICAM5, KCNK5, KLK10, KRT5, MVD, NMU, NRTN, PKP1, PNMT, S100A9, SFN, SLC30A3, TCL1A, UPK3B
Column: can-21-2105_supplementary_table_s6_supps6.xlsx-Table_S6B-Unnamed_1
Caption: Click here for additional data file

Genes (30): ABCA8, ABCA9, ABCD2, ACADL, ADIPOQ, AKAP12, AOC3, AQP7, CASQ1, CAVIN2, CD36, CES1, CIDEA, FABP4, FHL1, G0S2, GPAM, GPD1, LEP, LIPE, LPL, MAOA, MYOM1, PDK4, PPARG, RBP4, SGCG, SORBS1, TAT, TPH1
Column: can-21-2105_supplementary_table_s6_supps6.xlsx-Table_S6C-Unnamed_1
Caption: Click here for additional data file

Genes (50): ACHE, ADH1C, AKR1B10, ALB, APOA1, BMPR1B, CALCB, CCN5, CLDN16, CLDN19, COL17A1, CR2, CRABP2, CTSV, CXCL6, CXCL8, CYP17A1, DHRS2, DIO1, ELOVL2, EREG, FLNC, HAS2, ICAM5, IL6, ITIH1, KRT15, MARCO, MB, MLPH, MMP1, NOS1, NPHS1, PPP2R2C, RET, SERPINA5, SERPINC1, SFRP1, SLC12A3, SPDEF, SULT2B1, TAT, TDO2, TF, TFAP2C, TFPI2, TNNT1, TNNT3, VTN, WNK4
Column: can-21-2105_supplementary_table_s6_supps6.xlsx-Table_S6D-Unnamed_1
Caption: Click here for additional data file

Genes (7): CCER2, CTSW, LIME1, MXD3, PAQR6, RFLNA, SAP25
Column: can-21-2105_supplementary_table_s5_supps5.xlsx-Table_S5B-Unnamed_1
Caption: Click here for additional data file

Genes (64): APLNR, C1QTNF7, C6, CAMK2A, CATSPERQ, CCDC141, CCER2, CDH16, CDH20, CHI3L2, CIMIP2A, CTSG, CTSW, CXCL2, CXCL6, CXCL8, CYP8B1, DCLK1, DNASE1L2, EFR3B, ELOVL2, ENHO, FMO2, GDF10, GSTT2B, HLA-G, ISG15, KCNK12, KPLCE, LCE1C, LIMCH1, LIME1, LRRN1, MMP15, MUC12, MXD3, NOG, NOX5, NPM2, NTRK2, PAQR6, PCDHB3, PF4V1, PIF1, PKD1L2, PKIA, POU2AF1, RAMP1, RFLNA, RGS7BP, RORC, SAP25, SCGB2A1, SCN4B, SCT, SDK1, SERPINA3, SLC44A5, SLITRK6, SMIM45, TNNT2, TPGS1, ZNF385B, ZNF727
Column: can-21-2105_supplementary_table_s7_supps7.xlsx-Table_S7A-Unnamed_7
Caption: Click here for additional data file

Genes (10): C1QTNF7, C6, CATSPERQ, NPM2, PIF1, RGS7BP, SCGB2A1, SMIM45, TNNT2, TPGS1
Column: can-21-2105_supplementary_table_s7_supps7.xlsx-Table_S7C-Unnamed_7
Caption: Click here for additional data file

Paper: PMC8983592
